Paper: PMC7821496
Gene lists read by software from the paper's tables and supplementary files (Rummagene). Names were converted to human gene symbols, whatever the organism studied; row order is not kept.

Column: 12872_2021_1857_MOESM2_ESM.docx-0-Antigen
Caption: was designed from the main MESA baseline cohort using cryopreserved cells stored at baseline (**2**)  Additional file 2. Supplmentary tables
Genes (17): CD6, TEK, CD4, CD14, CD19, CD163, IL4, CD28, IL7R, CD5, NCAM1, CD8A, CX3CR1, CD38, B3GAT1, CD27, IL17A
